Gene lists read by software from the paper's tables and supplementary files (Rummagene). Names were converted to human gene symbols, whatever the organism studied; row order is not kept.

Genes (7): RIMBP3, UBE2L3, GPR62, RPP25, SNX18, MAGEE1, CENPB
Column: mmc1.pdf-1-Unnamed_5; mmc2.pdf-10-Unnamed_5

Paper: PMC12209921
